Paper: PMC11177141
Source: Rummagene, which extracts columns of genes from supplementary tables. Genes are given as human symbols even where the study used another organism, and not in the table's order.

Column: main.nxml-Table_1-Gene_name
Genes (17): SIK1 AR LHX6 MEF2C DIO2 CYP1B1 HGF ASCL2 ATP6V0D2 SIAH1 F2RL1 FPR2 TRPV4 PRDM1 TET1 TFEB ADAMDEC1

Column: mmc1.pdf-2-Unnamed_0
Genes (13): METTL14 SIK1 YTHDC1 YTHDF1 ADAMDEC1 HNRNPA2B1 YTHDF2 WTAP AR ALKBH5 FTO METTL3 TET1

Column: mmc1.pdf-3-MYC
Genes (7): TET1 ASCL2 HGF FGFR2 SIK1 DIO2 ADAMDEC1
